Paper: PMC5385939
Gene lists read by software from the paper's tables and supplementary files (Rummagene). Names were converted to human gene symbols, whatever the organism studied; row order is not kept.

Column: 898.nxml--Gene
Caption: directions. After the initial test, we obtained four independent IFT88 KO clones (summarized in **Table 1**)  Summary of KO cell lines established by our knock-in systemsIFT88IFT20IFT56IFT139IFT144ARL13BIFT22IFT27
Genes (8): TTC21B, ARL13B, WDR19, IFT88, IFT56, IFT22, IFT27, IFT20
